Source: Rummagene, which extracts columns of genes from supplementary tables. Genes are given as human symbols even where the study used another organism, and not in the table's order.

Genes (710): ABI2 ABL2 ABLIM1 ACIN1 ACSL4 ACTN4 ADAM9 ADAR ADD1 ADD3 AFF1 AFF4 AFTPH AHCTF1 AHNAK AHNAK2 AIF1L AKAP13 AKAP5 AKT1S1 ALDH3A2 ALG3 ALKBH5 ALPI ALPP ANKHD1 ANKRD34A ANKRD62 ANKS1A ANXA2 AP2M1 APC ARFGAP1 ARFIP2 ARHGAP12 ARHGAP21 ARHGAP39 ARHGEF2 ARID1A ARID3A ARID5B ARPC5 ASPM ATF3 ATG16L1 ATG9A ATM ATN1 ATP2A2 ATP2B1 ATRIP ATRX ATXN2 BAD BAG6 BASP1 BAZ1B BAZ2A BBC3 BCKDHA BCL2L12 BCLAF1 BCLAF3 BLTP3A BOD1L1 BRD1 BRIP1 BRPF1 BUD13 BUD23 C11orf96 C1orf226 C5orf15 C5orf24 C5orf34 C9orf78 CACTIN CALD1 CAMSAP1 CAMSAP2 CANX CAP1 CAPN15 CARMIL2 CASP7 CAST CBARP CCDC43 CCDC51 CCDC6 CCDC88A CCM2 CCNY CD276 CD44 CDC42BPB CDC42EP3 CDK1 CDK12 CDK16 CDK17 CDK18 CDKN1A CDR2L CEBPZ CEP43 CGN CHAF1A CHCHD3 CHCHD6 CHD3 CHD7 CHD8 CHEK1 CIC CIRBP CKAP2 CLDN6 CLINT1 CLIP1 CLN6 CLPX CLSPN CLUH CMC2 CNOT12 CNPY2 COBL COL19A1 COX4I1 CPSF6 CRELD2 CSDC2 CSDE1 CSTF2T CTCF CTR9 CTTN CTTNBP2NL CWC22 CWF19L2 CYB5B DCAF1 DDB2 DDX21 DDX39A DDX3X DDX5 DDX54 DENND5B DIAPH3 DIP2B DLG5 DNTTIP2 DOCK10 DOCK11 DOCK7 DPYSL2 DPYSL3 DSG2 DSN1 DSP DTD1 DTL DTNA DUSP10 DUSP16 DUSP9 DVL3 DYNC2H1 DYRK2 EAF1 EEF1B2 EEF2K EHD2 EIF3B EIF4B EIF4G1 EIF4H EIF5 ELF1 ELF3 ELK3 EMD EML4 ENO1 EPB41L2 ERBIN ERC1 ESRP2 EXOC4 EXPH5 FAM111A FAM174C FARP2 FBRSL1 FBXO28 FER FEZ2 FGD6 FILIP1L FLNA FNBP4 FNDC3A FOSL2 FOXA1 FOXC2 FOXF1 FOXP4 FYN GAS2L1 GATAD2A GATAD2B GBF1 GDAP1 GFPT1 GIGYF2 GMNN GNL3L GPATCH4 GPN1 GPRIN1 GPSM2 GRAMD1A GRAMD1B GRB10 GRN GRSF1 GTF2F1 GTF3A GTF3C1 H1-4 H1-5 HARS1 HAUS6 HAUS7 HDAC4 HDAC7 HDGFL2 HEATR5B HIVEP1 HJURP HLA-A HMGA2 HMGB2 HMGN1 HMGN3 HMOX1 HNRNPA0 HNRNPA1 HNRNPM HNRNPUL1 HS1BP3 HSPBP1 HYCC2 IGF2BP3 IGSF8 IKBKB INAVA IQGAP3 IRF2BP2 ISCU ITFG2 ITGB4 ITPKA IWS1 JADE2 JPH2 JPT1 JUND KANK4 KDF1 KDM2A KDM2B KIAA1143 KIAA1217 KIAA1671 KIF13A KIF21A KIF2A KIF2C KIF3A KLC3 KMT2A KMT2B KNL1 KNOP1 KPNA4 KRT18 KRTCAP3 KSR1 LAD1 LARP1 LBR LDLRAP1 LEMD3 LEO1 LIMA1 LIMCH1 LIN54 LMNA LMNB2 LMO7 LNPEP LPIN1 LRP4 LSM14A LUC7L2 LYSMD1 M6PR MACF1 MACROH2A1 MAP1B MAP2K2 MAP3K4 MAP4 MAP7 MAP7D1 MAPK1 MAPT MARCKS MARK3 MATR3 MAZ MCMBP MED1 MED13L MEF2D MFF MICAL3 MID1 MIEF1 MISP MKI67 MLF2 MOB4 MON2 MORF4L2 MPDZ MPHOSPH6 MRTFA MRTFB MSH3 MST1R MTCL1 MTDH MTMR10 MYH14 MYO10 MYPN NAA38 NAP1L1 NAV2 NBEAL2 NCAPD3 NCAPH NCAPH2 NCBP1 NCKAP5L NCKIPSD NCOA3 NCOA5 NCOR2 NDRG1 NDRG2 NDRG3 NECAP2 NEDD1 NEDD4 NES NHEJ1 NHERF2 NHSL3 NIFK NIPBL NMD3 NOLC1 NOPCHAP1 NPM1 NR4A3 NRBP1 NSUN4 NTHL1 NUAK1 NUCKS1 NUCLEOLIN NUF2 NUP153 NUP35 NUP50 NUP98 NUSAP1 NYAP2 OCLN OGA OGFR OPA1 ORC1 ORC2 OTUD3 OXA1L PA2G4 PABIR1 PABIR2 PACRGL PAK2 PALLD PANK2 PARG PARP14 PARP4 PAWR PBXIP1 PCLAF PCNP PDAP1 PDCD4 PDE3A PDE4B PDE4D PDHA1 PDLIM2 PDLIM4 PDLIM7 PEAK1 PER2 PEX10 PEX16 PGAP2 PHACTR4 PHC3 PHF2 PHF6 PHIP PHLDB1 PHLDB2 PHRF1 PI4K2A PKN2 PKN3 PKP2 PLA2G4A PLAUR PLCG1 PLEC PLEKHA5 PLEKHF2 PLEKHG3 PLPPR2 PODXL2 POF1B POM121 PPEF1 PPFIBP1 PPFIBP2 PPHLN1 PPIA PPIG PPM1H PPP1R12A PPP1R13L PPP2R5D PPP6R2 PRAG1 PRCC PRKAB1 PRKACB PRKAR1A PRKCD PRKD1 PRKD3 PROSER2 PRRC2A PTBP2 PTDSS1 PTK2B PTMA PTPN1 PTTG2 PWP1 PYGO2 RAB11FIP2 RAD18 RAD50 RALGAPA1 RALGAPA2 RANBP1 RANBP2 RANBP9 RAP1GAP RBBP6 RBIS RBM12B RBM15 RBM23 RBM27 RBM39 RBMX REEP4 REPS1 RETREG2 RFC1 RGL2 RGS10 RGS22 RIN1 RLF RNF113A RNF123 RNF14 RNF169 RNPEP RPL14 RPL15 RPL17 RPL19 RPL21 RPL29 RPL37A RPL8 RPP25 RPRD2 RPS10 RPS14 RPS15 RPS6 RPTOR RRP12 RRP1B RTKN SACK1B SACK1D SAMD11 SCAF1 SCEL SCLY SCML2 SCYL1 SEC22B SEC23IP SEC62 SEMA4B SEMA6B SERBP1 SERF1A SETD2 SFSWAP SGO1 SH2D3A SH2D5 SH3BP4 SH3GL1 SHB SHMT2 SHROOM1 SHROOM3 SIK3 SIPA1L1 SIPA1L3 SLC12A7 SLC25A19 SLC2A6 SLC30A1 SLC33A1 SLC38A1 SLC44A2 SLC6A15 SLC7A11 SLTM SLU7 SNAP23 SNTA1 SORBS2 SOWAHC SOX4 SP100 SPAG9 SPECC1 SPECC1L SPEG SPEN SPTBN1 SPTBN2 SQSTM1 SRC SRGAP1 SRRM1 SRRM2 SRSF1 SRSF9 SSH1 SSR1 SSR3 SSRP1 STAC2 STAU2 STBD1 STIM1 STK10 STOM STX12 SUFU SURF2 SVIL SYMPK SYNJ1 SYNM SYNPO SYTL2 TACC3 TAF4 TAGLN TANC1 TAP1 TBC1D10B TBC1D4 TBC1D9B TBXA2R TCEAL3 TCOF1 TENT4A TFAP2C TFEB TGFB1I1 TGOLN2 THRAP3 TIMELESS TIMM44 TJAP1 TJP1 TJP2 TLE4 TMEM11 TMEM192 TMEM238 TMEM45A TMEM87B TMPO TMX1 TNIK TNRC18 TNS2 TNS3 TOMM70 TOP2A TOR4A TOX2 TP53BP1 TP53BP2 TPD52 TPD52L1 TPI1 TPR TRAFD1 TREX2 TRIM24 TRIM25 TRIM33 TRIP12 TRMT112 TTK TUBA1B TUBA1C TUBB TUFT1 U2SURP UBAP1 UBE2O UBR4 UCK1 UNC45A UNG USP15 USP42 UTP14A VIM WASHC2A WASHC2C WDR20 WDR43 WDR44 WDR62 WIPF1 WIPF2 WNK1 WNK2 WRNIP1 XAB2 XRCC6 YBX1 YTHDC1 YY1 YY1AP1 ZC3H11A ZC3H13 ZC3H18 ZC3H8 ZC3HAV1 ZCCHC8 ZFP36L1 ZMYM2 ZMYND8 ZNF106 ZNF532 ZNF622 ZNF638 ZNF703 ZNF768 ZRANB2 ZYX
Column: 41388_2021_1786_MOESM1_ESM.xlsx-YES_OEvsMGC_CTRL-Gene_name
Caption: ANXA2 was significantly upregulated in YES-OE cells while was downregulated in YES-KD cells (Table **S2**)  Supplement table 2

Genes (408): ABL2 ABLIM1 ACACA ADD1 AFDN AFF4 AFTPH AHNAK AHNAK2 AKAP11 AKAP12 AKAP5 ANKS3 ANKZF1 ANLN ANXA2 ARFGAP1 ARHGEF12 ARHGEF18 ARHGEF3 ARID1B ARID3A ARL3 ATG4C ATRX ATXN2L AXIN2 BAD BAZ2A BCKDHA BCL11A BCL3 BCLAF1 BCLAF3 BICD2 BLTP3A BOD1L1 BRPF1 BUD23 C1orf116 C2CD5 CAMK2G CAMSAP2 CARD11 CCDC51 CCDC9B CCNY CD2AP CDC42BPA CDC42BPB CDC42EP4 CDK13 CDK18 CDR2L CENPC CEP55 CERT1 CFL1 CHAF1A CHD1 CHD8 CHTOP CIT CKAP2 CLASP1 CLASRP CLCN7 CLDN6 CLINT1 CLK3 CMC2 COBL CPSF6 CSDC2 CSDE1 CSE1L CTCF CTNNAL1 CTNND1 CTTN CXXC1 DAB2 DAB2IP DCAF1 DCAF6 DDI2 DDR2 DDX23 DDX3X DDX5 DENND5B DIP2B DNMT3A DOCK7 DPYSL2 DSP DTNA DYNC1LI1 DYNC2H1 E4F1 EDAR EDC3 EEF2K EHD2 EIF2B5 EIF3A EIF3B EIF4B EIF4H ELOA EML4 EPB41L1 EPB41L2 ERC1 ERCC5 ERCC6 F11R FAM111A FAM169A FARP1 FBXO41 FIP1L1 FUNDC2 GAS2L1 GDAP1 GFPT1 GIGYF2 GLCCI1 GLI2 GPATCH11 GPATCH2 GPSM1 GRAMD1A GRAMD2B GRSF1 GTPBP4 H1-4 H1-5 HABP4 HDGFL2 HECTD1 HMGA2 HMGB2 HMGXB4 HNRNPA0 HNRNPA1 HP1BP3 HSPB1 HTATSF1 ID3 IGSF8 INAVA INTS2 INTS3 IQGAP1 IQGAP2 IRS1 ITGB4 ITPR1 ITPRID2 IWS1 JCAD JMY JPT1 KDF1 KIAA1671 KIDINS220 KIF26B KMT2A LAD1 LAPTM4A LBR LEO1 LGALS1 LIMCH1 LMBRD2 LMF2 LPIN1 LRCH3 LRRFIP1 LUC7L MACC1 MAP1B MAP2 MAP3K20 MAP3K7 MAP4 MAP7 MAP7D3 MARCKS MARCKSL1 MATR3 MAZ MCM4 MCRS1 MEAK7 MICAL2 MISP MISP3 MKI67 MLF1 MORC2 MSH3 MSL1 MSL3 MSX2 MTSS2 MTUS1 MXRA7 MYCBP2 MYPN NAV1 NCAPH NCBP1 NCKAP5L NCOR1 NCOR2 NEK3 NEK4 NES NEXN NFATC2IP NHSL1 NHSL3 NID1 NMD3 NOC2L NOLC1 NPM1 NUCKS1 NUCLEOLIN NUMA1 NUP98 NUSAP1 NXF1 OBI1 OSBPL3 PAGE4 PAK4 PALLD PALM2AKAP2 PALM3 PALMD PARD3 PATL1 PBDC1 PCDH1 PCDH7 PDAP1 PDCD4 PDE4A PDE4D PEG10 PER1 PGAP2 PGK1 PHACTR2 PHC3 PHF2 PHIP PHLDB3 PHRF1 PIMREG PKM PKP2 PKP3 PLAUR PLEC PLEKHA2 PLEKHA3 PLEKHA4 PLEKHH2 POF1B PPEF1 PPHLN1 PPIG PPM1H PPP1R13L PRAG1 PRICKLE3 PRKCE PRP4K PRPF38B PRPF40A PRRC2A PRRC2C PTPN14 PTPN2 PTS PXK RANBP2 RAPGEF2 RB1 RBM27 REC8 RGS10 RIF1 RILPL1 RIOK1 RNPEP RPL34 RPL37A RPL8 RPS10 RPS6KC1 RRP1 RSF1 RSL1D1 RTKN SACK1G SCAF4 SCEL SCRIB SEC16A SEC62 SETD2 SF3B1 SFMBT1 SGO1 SIPA1L2 SLC12A4 SLC12A6 SLC1A5 SLC39A7 SLC4A4 SLC4A7 SLC6A15 SMG8 SMTN SNRNP200 SNRNP70 SNTB1 SNTB2 SNUPN SNX9 SORBS2 SOS1 SP100 SP110 SREK1 SRI SRRM1 SRRM2 SRSF1 SRSF10 SRSF3 SRSF4 STAMBPL1 STK39 STX4 SURF2 SYNE1 SYNPO SYNRG SYTL2 SYTL4 TASOR TAX1BP3 TBC1D4 TBX3 TCEAL3 TCOF1 TERF2IP THRAP3 TIMM44 TJP1 TJP2 TJP3 TMEM11 TMEM238 TMF1 TNIK TNS2 TNS3 TOP2A TOP2B TOR1AIP1 TP53BP1 TRA2B TRIM28 TRIM33 TRRAP UBLCP1 VIM WDFY1 WDR20 WRNIP1 XPC XPO4 YAP1 YLPM1 ZBTB7A ZC3H13 ZC3H18 ZC3H4 ZC3HAV1 ZDHHC14 ZDHHC5 ZFC3H1 ZNF148 ZNF219 ZNF318 ZNF320 ZNF431 ZNF460 ZNF512B ZNF622 ZNF768
Column: 41388_2021_1786_MOESM1_ESM.xlsx-YES_SHvsAGS_CTRL-Gene_name
Caption: ANXA2 was significantly upregulated in YES-OE cells while was downregulated in YES-KD cells (Table **S2**)  Supplement table 2

Genes (1156): AAAS ABI2 ABL2 ABLIM1 ABRAXAS1 ACACA ACIN1 ADAM17 ADAM9 ADAR ADAT1 ADCY9 ADD1 ADD3 AFDN AFF4 AFTPH AHCTF1 AHNAK AHNAK2 AIF1L AJUBA AKAP11 AKAP12 AKAP13 AKAP5 AKT1S1 ALDH3A2 ALDOA ALG3 ALKBH5 ALPI ALPP AMFR ANAPC1 ANKHD1 ANKLE2 ANKRD11 ANKRD34A ANKRD62 ANKS1A ANKZF1 ANLN ANO6 ANXA2 AP2M1 APPL1 APTX ARHGAP12 ARHGAP21 ARHGAP39 ARHGEF18 ARHGEF2 ARHGEF3 ARID1A ARID1B ARID3A ARID5B ARL3 ARPC5 ASAP1 ASF1B ASH1L ASPH ASPM ATAD2B ATF3 ATG16L1 ATG4C ATG9A ATM ATN1 ATP11A ATP13A3 ATP1A1 ATP2A2 ATP2B1 ATP5IF1 ATRIP ATRX ATXN1L ATXN2 ATXN2L AVPR1B AXIN2 BAD BAG3 BAG6 BAIAP2L1 BAZ1A BAZ1B BAZ2A BCKDHA BCL11A BCL2L12 BCL3 BCL7C BCL9L BCLAF1 BCLAF3 BICD2 BIN1 BLTP3A BMS1 BRAP BRCA1 BRF1 BRIP1 BRPF1 BUB1 BUD13 BUD23 C11orf96 C19orf33 C1orf116 C1orf226 C1orf52 C2CD5 C5orf24 C5orf34 C9orf78 CACTIN CAD CALD1 CAMK2G CAMKK2 CAMSAP1 CAMSAP2 CANX CAP1 CAPN15 CARD11 CARMIL2 CASP7 CAST CAVIN1 CBARP CBFA2T2 CBX5 CBY1 CCDC125 CCDC51 CCDC6 CCDC88A CCDC97 CCM2 CCNL1 CCNY CD276 CDC42BPA CDC42BPB CDC42EP3 CDC42EP4 CDC6 CDH4 CDK1 CDK11A CDK12 CDK13 CDK16 CDK17 CDK18 CDKN1A CELF1 CEMIP2 CENPC CEP131 CEP170B CEP350 CEP43 CEP55 CERT1 CFL1 CGN CHAF1A CHAMP1 CHCHD3 CHCHD6 CHD1 CHD2 CHD3 CHD6 CHEK1 CHERP CHTOP CIC CLASP1 CLASRP CLCN2 CLCN7 CLEC16A CLIP1 CLK3 CLN6 CLSPN CLUH CNOT12 CNOT3 CNPY2 COBL COIL COL19A1 COX4I1 CPAP CPSF6 CRACD CRELD2 CRTC3 CRYBG2 CSDC2 CSDE1 CSE1L CSNK1D CSTF2T CTCF CTNNA1 CTNNAL1 CTNND1 CTR9 CTTN CTTNBP2NL CTU2 CWC22 CWF19L2 CYB5B DAB2 DAB2IP DCAF1 DCAF6 DDB2 DDI2 DDR2 DDX21 DDX39A DDX3X DDX5 DDX54 DENND4A DENND4C DENND5B DGCR8 DHX57 DIAPH3 DIP2B DLG1 DLG5 DNAJB6 DNAJC1 DNAJC17 DNMT3A DNTTIP2 DOCK11 DOCK5 DOCK7 DOT1L DPYSL2 DPYSL3 DR1 DSC2 DSG2 DSP DTD1 DTNA DUSP10 DUSP16 DUSP9 DVL3 DYNC1LI1 DYRK2 E4F1 EAF1 EDAR EDC3 EDC4 EEF1D EEF2 EEF2K EGFR EHBP1L1 EHD1 EHD2 EHD4 EIF2S2 EIF3A EIF3K EIF4B EIF4EBP2 EIF4G1 EIF4H EIF5 ELAC2 ELF1 ELF3 ELK3 ELOA EMD EME1 EML4 EMSY ENO1 EP400 EPB41L1 EPB41L2 EPN1 ERAL1 ERBIN ERCC5 ERCC6 ERCC6L ERICH1 ERRFI1 ESRP2 ESYT2 EXPH5 F11R FAM111A FAM117B FAM169A FAM174C FARP1 FARP2 FBL FBRSL1 FBXO28 FBXO42 FER FEZ2 FIP1L1 FLNA FNBP4 FOSL2 FOXC2 FOXF1 FOXP4 FRS2 FTSJ3 FUNDC2 FYN FYTTD1 GABPA GALK2 GAPVD1 GAS2L1 GATAD2A GBF1 GCFC2 GCN1 GEM GFPT1 GIGYF2 GLCCI1 GLI2 GMNN GNG12 GNL3L GNS GORASP2 GPATCH11 GPATCH2 GPATCH4 GPATCH8 GPN1 GPR39 GPRIN1 GPS1 GPSM1 GPSM2 GRAMD1A GRAMD1B GRAMD2B GRB10 GRK2 GRN GTF2F2 GTF3A GTF3C1 GYS1 H1-4 H1-5 H2BC13 H4C1 HABP4 HARS1 HAUS6 HAUS7 HDAC4 HDAC7 HEATR5B HECTD4 HELLS HIP1R HIVEP1 HJURP HLA-A HMGA2 HMGN1 HMGN3 HMGXB4 HNRNPA1 HNRNPM HNRNPU HNRNPUL2 HS1BP3 HSP90AB1 HSPA4 HSPB1 HSPBP1 HSPD1 HTATSF1 HUWE1 HYCC2 ICE2 ID3 IGF2BP3 IGSF8 IKBKB INAVA INF2 INPPL1 INTS10 INTS2 IQGAP2 IQGAP3 IQSEC1 IRF2BP2 IRS1 ISCU ITFG2 ITGB4 ITPKA ITPR1 ITPR3 ITPRID2 ITPRIPL2 IVNS1ABP IWS1 JADE2 JADE3 JCAD JMY JPH2 JPT1 JUND KANK4 KANSL1 KAZN KDF1 KDM2A KDM2B KDM5A KDM7A KGD4 KHDRBS1 KHNYN KHSRP KIAA0930 KIAA1217 KIAA1671 KIDINS220 KIF15 KIF18B KIF20A KIF21A KIF26B KIF3A KLC1 KLC3 KMT2A KMT2B KMT2C KNOP1 KPNA4 KRT18 KRTCAP3 KSR1 LAD1 LAMTOR1 LAPTM4A LARP1 LASP1 LBR LDLR LDLRAP1 LEMD3 LEO1 LGALS1 LIMA1 LIMCH1 LLGL2 LMBRD2 LMF2 LMNA LMO7 LNPEP LPIN1 LRCH1 LRCH3 LRRFIP1 LSM11 LUC7L LUC7L2 LUZP1 LYAR LYSMD1 LZTS2 M6PR MACF1 MACROH2A1 MADD MAGED2 MANBAL MAP1B MAP2 MAP2K2 MAP3K2 MAP3K20 MAP3K3 MAP3K7 MAP4 MAP7 MAP7D1 MAPK1 MAPK3 MAPKAPK3 MAPRE1 MAPT MARCKS MARCKSL1 MARK3 MAST2 MASTL MATR3 MAZ MBLAC1 MBOAT1 MCM3 MCMBP MEAK7 MECOM MECP2 MEF2D MEIS1 MEPCE MFF MIA2 MICAL2 MIDEAS MIEF1 MISP MISP3 MKI67 MLF1 MLF2 MOB4 MON2 MORC2 MORC4 MPHOSPH10 MPHOSPH6 MRE11 MRTFA MRTFB MSH3 MSL1 MSL3 MST1R MSX2 MTA3 MTCL1 MTDH MTMR10 MTSS2 MTUS1 MXRA7 MYBBP1A MYCBP2 MYH14 MYO10 MYOF MYPN NASP NAV1 NAV2 NBEAL2 NCAPD3 NCAPH NCBP2 NCBP3 NCKAP5L NCKIPSD NCOA3 NCOA5 NCOR2 NDRG1 NDRG2 NDRG3 NECAP2 NEDD1 NEDD4 NEK3 NELFE NES NEXN NF1 NFATC2 NFATC2IP NHEJ1 NHERF2 NHSL1 NHSL3 NIBAN2 NID1 NIFK NIPBL NKAP NKTR NMD3 NOC2L NOL8 NOLC1 NOP2 NOPCHAP1 NPM1 NR4A3 NRBP1 NSD1 NSFL1C NSUN4 NTHL1 NUCKS1 NUCLEOLIN NUDCD3 NUF2 NUMA1 NUMB NUP153 NUP35 NUP50 NUP98 NUS1 NUSAP1 NYAP2 OBI1 OCIAD1 OCLN OGA OGFR OPA1 ORC1 ORC2 OSBP OTUD3 OTUD4 OXA1L PA2G4 PABIR1 PABIR2 PACRGL PAGE4 PAK2 PALLD PALM2AKAP2 PALM3 PALMD PARG PARN PARP14 PATL1 PAWR PBDC1 PBRM1 PCDH1 PCF11 PCGF6 PCLAF PCM1 PCNP PCYT1A PDCD4 PDCL PDCL3 PDE3A PDE4A PDE4D PDE8B PDHA1 PDLIM4 PDLIM7 PDS5B PEAK1 PELP1 PER1 PER2 PEX10 PEX16 PGAP2 PGK1 PHACTR2 PHACTR4 PHC3 PHF2 PHF23 PHF6 PHF8 PHIP PHLDB1 PHLDB2 PHLDB3 PHRF1 PI4K2A PIK3C2A PIK3C2B PIMREG PKN2 PKN3 PKP2 PKP3 PLA2G4A PLAUR PLCG1 PLEC PLEK2 PLEKHA2 PLEKHA4 PLEKHA5 PLEKHF2 PLEKHG3 PLPPR2 PML PNN PNPLA6 PODXL2 POF1B POGZ POLR2M POM121 PPEF1 PPFIBP1 PPHLN1 PPIA PPIG PPL PPM1H PPP1R12A PPP1R13L PPP1R18 PPP1R9B PPP2R5D PPP4R3A PPP6R2 PRDM11 PRKAB1 PRKACB PRKAR1A PRKCD PRKD1 PRKD3 PROSER2 PRP4K PRPF38B PRPF40A PRPF8 PRR12 PRRC2A PRRC2C PSMC5 PTDSS1 PTK2B PTMA PTPN1 PTPN12 PTPN14 PTPN2 PTPRA PUM1 PWP1 PYGO2 RAB11FIP1 RAB3IL1 RAD18 RAD50 RAD54L2 RAD9A RALGAPA2 RALGPS2 RANBP1 RANBP2 RANBP9 RAP1GAP RAPGEF2 RAVER1 RB1 RBBP6 RBIS RBM10 RBM12B RBM14 RBM15 RBM15B RBM23 RBM26 RBM27 RBM3 RBM39 RBM5 RBM6 RBMX RCCD1 REC8 REEP4 REEP5 REPS1 RETREG2 RFC1 RFFL RGS10 RGS22 RHBDF2 RIF1 RILPL1 RIN1 RIOK1 RLF RNF113A RNF14 RNF169 ROCK2 RPAP3 RPGR RPL12 RPL13 RPL14 RPL15 RPL17 RPL18A RPL19 RPL21 RPL29 RPL34 RPL37A RPL6 RPP25 RPRD2 RPS10 RPS14 RPS15 RPS6 RPS6KB1 RPS6KC1 RPTOR RREB1 RRP12 RRP1B RRP36 RRP8 RSF1 RTKN SAAL1 SACK1D SACK1H SAMD11 SAMHD1 SASH1 SCAF1 SCAF11 SCAF4 SCAMP3 SCEL SCLY SCML2 SCRIB SCYL1 SEC16A SEC22B SEC23IP SEC62 SEMA4B SEMA6B SENP7 SERBP1 SETD2 SF3A1 SF3B1 SFMBT1 SFSWAP SGO1 SGPL1 SH2D3A SH3BP4 SH3GL1 SH3KBP1 SHB SHMT2 SHROOM1 SHROOM3 SIK3 SIPA1L1 SIPA1L2 SIPA1L3 SLC12A4 SLC12A6 SLC12A7 SLC1A5 SLC25A19 SLC2A1 SLC2A6 SLC30A1 SLC33A1 SLC35B2 SLC38A1 SLC44A2 SLC4A4 SLC4A7 SLC6A15 SLC7A11 SLK SLTM SLU7 SMAD5 SMARCA4 SMARCC2 SMC3 SMCR8 SMG8 SMTN SNAP23 SNIP1 SNRNP200 SNRNP70 SNTA1 SNTB1 SNTB2 SNUPN SON SORBS2 SOS1 SOWAHC SOX4 SP110 SPAG9 SPATA33 SPECC1 SPECC1L SPEG SPEN SPNS1 SPTBN1 SPTBN2 SQSTM1 SRC SRGAP1 SRRM1 SRRM2 SRSF10 SRSF11 SRSF3 SRSF4 SRSF5 SRSF7 SRSF9 SSH1 SSR1 STAC2 STAMBPL1 STAU2 STBD1 STIM1 STK10 STK25 STK3 STK39 STOM STRN3 STX12 STX4 STX7 SUCO SUFU SUGP2 SUN2 SUPT5H SVIL SYMPK SYNE1 SYNJ1 SYNM SYNPO SYNRG SYTL2 SYTL4 TACC3 TAF4 TANC1 TAP1 TASOR TAX1BP3 TBC1D10B TBC1D4 TBC1D5 TBC1D9B TBX3 TBXA2R TCF12 TCOF1 TELO2 TENT4A TERF2 TERF2IP TFAP2C TGFB1I1 TGOLN2 THRAP3 TICRR TIMELESS TIMM44 TJAP1 TJP1 TJP2 TJP3 TK1 TLE1 TLE4 TMC8 TMEM11 TMEM123 TMEM192 TMEM201 TMEM238 TMEM45A TMEM87A TMEM87B TMPO TNIK TNIP1 TNRC18 TNS2 TNS4 TOB2 TOMM70 TOP2A TOP2B TOR1AIP1 TOX2 TP53BP1 TP53BP2 TP53I11 TPD52 TPD52L1 TPD52L2 TPI1 TPR TPX2 TRA2A TRA2B TRAFD1 TREX2 TRIM24 TRIM25 TRIM28 TRIM33 TRIP10 TRIP12 TRMT112 TRPM7 TRRAP TSC2 TSLIG2 TTK TUBA1B TUBB TUFT1 U2SURP UBAP1 UBE2O UBE4B UBLCP1 UCKL1 UIMC1 UNC45A UNG UNKL USP15 USP36 USP42 UTP14A VAPB VASP VCL VDAC1 VGLL4 VIM VPS13D WASHC2A WASHC2C WDFY1 WDR20 WDR44 WDR59 WDR62 WIPF1 WIPF2 WNK1 WNK2 WRNIP1 XAB2 XPC XPO4 XRCC6 YAP1 YEATS2 YRDC YTHDC1 YTHDC2 YY1 YY1AP1 ZBTB1 ZBTB7A ZC3H11A ZC3H13 ZC3H15 ZC3H18 ZC3H4 ZC3H8 ZC3HAV1 ZC3HC1 ZCCHC8 ZDHHC14 ZFAND5 ZFC3H1 ZFP36L1 ZFP36L2 ZMYM2 ZMYND8 ZNF106 ZNF148 ZNF185 ZNF219 ZNF318 ZNF320 ZNF362 ZNF431 ZNF446 ZNF460 ZNF512B ZNF518A ZNF532 ZNF592 ZNF609 ZNF622 ZNF629 ZNF638 ZNF740 ZNF768 ZNF800 ZNRF2 ZRANB2
Column: 41388_2021_1786_MOESM1_ESM.xlsx-OEvsSH-Unnamed_6
Caption: ANXA2 was significantly upregulated in YES-OE cells while was downregulated in YES-KD cells (Table **S2**)  Supplement table 2

Genes (39): ACTN1 ALB AP2A2 BCAR1 BCLAF1 BMP2K CALD1 CD55 CD59 DDX27 DDX5 EPHA2 FLII FXR1 HNRNPD HNRNPH1 HNRNPL LMNA MYO1D NOLC1 NPM1 NUFIP2 NUP93 PICALM PLEKHG3 PPP1CB PPP1CC RPS2 RPS3A RPS9 SCEL SF3B2 SLC25A5 SPTAN1 TPM3 TUBB TUBB2A TUBB6 YES1
Column: 41388_2021_1786_MOESM3_ESM.docx-0-Protein_name
Caption: anti-HA antibody. The HA-EphA2-IP protein complex was subjected to proteomic analysis. We found that YE**S1**  Supplementary material-R3

Paper: PMC8134040
